Paper: PMC4078240
Source: Rummagene, which extracts columns of genes from supplementary tables. Genes are given as human symbols even where the study used another organism, and not in the table's order.

Column: 12864_2014_6174_MOESM2_ESM.doc-3-Object_name
Caption: 7 of the above genes and additional randomly selected 5 genes (MCM5, ADK, APOH, MTL**2**)  Additional file 2: Figure S1: Comparison of fold changes of expression by microarray and qPCR; Figure S2. Enriched liver-specific ontologies; Table S2. A full list of significantly enriched GeneGo pathway maps; Table S3. Significantly enriched GO Processes; Table S4. significantly enriched top 20 GeneGo process networks; Table S5. significantly enriched Transcription Factors. (DOC 1 MB)
Genes (50): CDX1 CIC CREB1 CREB5 DLX5 DMBX1 E2F1 E2F2 E2F3 E2F4 E2F6 EBF1 EGR1 ELAVL3 FOXD3 FOXI2 GATA1 HINT1 IRF4 IRF8 JUN KDM2B MITF MYC NAB2 NANOG NFYA NFYB NPAS4 OBP2A PBX1 PPARA RARB RBMX RPS6KA5 SMAD3 SNAI1 SOHLH1 SP1 SP3 SPZ1 STAT1 TAX1BP1 TCF3 TFAP2B UBE2V1 USF1 WT1 ZNF16 ZNF638
